Source: Rummagene, which extracts columns of genes from supplementary tables. Genes are given as human symbols even where the study used another organism, and not in the table's order.

Genes (124): ACBD3, ADAMTS9, ALMS1, ANKRD36B, APOLD1, APP, ATF3, ATP6V0E1, ATP8B1, BHLHE40, BPTF, BRD4, BTG2, CALD1, CCN1, CCNL1, CD163, CD44, CDKN1A, COL1A1, COL4A2, COL6A1, CTNNB1, CYP1B1, DBT, DHX9, DUSP1, DUSP5, EFNB2, EIF1, EIF4A1, EIF4G1, ELF1, ENG, ENO1, EPAS1, EZR, FBXW12, FKBP5, FRMD4A, GADD45B, GOLGA4, GRB10, GSN, HADHA, HAS1, HAUS2, HNRNPD, HSPA4, HSPG2, IFI16, IL1R1, ILF3, JUN, JUNB, KLF9, KTN1, LRRFIP1, LUC7L3, MAFF, MCL1, MMP14, MORN3, MYC, MZT2B, N4BP2L2, NFIL3, NFKB2, NKTR, NR4A1, NUMA1, PCBP2, PCDHGA11, PCDHGA3, PGF, PLEC, PNISR, POLR1B, PRDX2, PRR11, PRRC2C, PTPN12, RBM25, RIOK3, RPL10, RPL37A, RREB1, RUFY2, SBNO2, SF3B1, SFPQ, SLC2A14, SLC2A3, SLC35E1, SLC7A8, SMARCA2, SOCS3, SPTBN1, SRPRA, SRRM2, SRSF7, STC1, TGFBR2, TIPE1, TMEM259, TNPO1, TOP1, TPP1, TRA2A, TRA2B, TSR1, TXNIP, TYMP, U2AF2, UBXN4, UNC45A, USP34, VEGFA, WDR43, ZC3H7B, ZFP36, ZFP36L2, ZNF160, ZNF721
Column: medi-97-e10997-s002.xls-Sheet1-Unnamed_5
Caption: Supplemental Digital Content

Genes (204): ACAP1, ACOT7, ADAM28, ADAMDEC1, AIM2, ALOX5, ANAPC5, APOBEC3G, ASPM, ATM, ATP2A3, ATP8B1, BHLHE40, BHLHE41, BIRC3, BLNK, BTN3A2, BTN3A3, C7, CA12, CALD1, CASP1, CCL13, CCL18, CCL5, CCN1, CCR2, CCR5, CD19, CD2, CD247, CD27, CD38, CD3D, CD48, CD52, CD8A, CFB, COL6A1, CSF2RB, CXCL10, CXCL11, CXCL13, CXCL9, CYP1B1, CYTIP, DHX9, DUSP1, EDNRB, EFNB2, EGFR, EGR1, EIF4A1, EIF4G1, ENG, ENO1, EPAS1, ERAP2, EZR, FAS, FCMR, FERMT2, FGFR1, FKBP11, FKBP5, FLRT2, FOSB, GABARAPL1, GADD45B, GAP43, GBP1, GCH1, GIMAP4, GIMAP6, GLUL, GPR18, GSN, GTF2F1, GUCY1B1, GZMA, GZMK, HADHA, HAS1, HES1, HLA-DOB, HLA-DPA1, HLA-DQB1, HPGDS, HSP90B1, HSPG2, IER2, IFI16, IGFBP5, IGK, IL15, IL1R1, IL21R, IL27RA, IL2RG, IL32, ILF3, IRAG2, IRF4, ISG20, ITGA4, ITK, JCHAIN, JUN, JUNB, KLF9, LAMP3, LAP3, LAX1, LCK, LEF1, LGALS2, LOXL1, LOXL2, LRRC15, LTA4H, LTBP4, LY75, MCL1, MEOX1, MMP14, MREG, MS4A1, MXRA5, MZB1, NCF1, NCOR2, NDRG2, NFIL3, NKG7, NR4A1, NTRK2, NUMA1, NUSAP1, PCDH9, PCDHGA11, PCDHGA3, PCLAF, PLA2G2D, PLCG2, PLEC, PLPP3, PLXNC1, POU2AF1, PRKACB, PRKCB, PSMB10, PSMB9, PTP4A3, PTPN12, PTPRC, PTTG1, PXN, RASGRP1, RNF125, RPL37A, RRM2, RTN1, RUNX3, SBNO2, SDC1, SEL1L3, SEMA4D, SFRP1, SH2D1A, SKAP2, SLAMF1, SLAMF8, SLC2A5, SLC39A8, SLC7A8, SLCO2B1, SMARCA2, SMC4, SOCS3, SOX5, SPTBN1, SRPRA, SRRM2, STAT1, TAP1, TBC1D9, TFEC, TGFBR2, TIMP3, TLR7, TMEM259, TNFRSF17, TNFSF10, TPD52, TPP1, TRA2B, TRAF3IP3, TXNIP, TYMS, U2AF2, VOPP1, XCL1, YME1L1, ZFP36L2
Column: medi-97-e10997-s001.xls-Sheet1-Unnamed_5
Caption: Supplemental Digital Content

Genes (121): ACAP1, ADAMDEC1, ADGRB3, ADORA3, AIM2, AKR1B10, ANKH, ANOS1, APOE, APOLD1, ARL4C, ATP2A3, BCL2A1, BIRC3, C7, CA12, CCL18, CCL5, CD38, CD8A, CLU, CPA3, CRISPLD2, CRLF1, CXCL10, CXCL11, CXCL13, CXCL9, CXCR4, CYTIP, DNASE1L3, DUSP5, ENPP1, EPYC, FAH, FCER1A, GAS1, GBP1, GCH1, GCHFR, GPR88, HLA-DQB1, HLA-DRB4, HOXC10, HPGDS, IGFBP2, IGFBP5, IL11RA, IL21R, IL27RA, IL2RG, IL32, IL7R, IRF4, ITGBL1, ITK, LAMP3, LEF1, LOXL2, LTC4S, LY75, MAB21L2, MEOX1, MFAP4, MREG, N4BP2L2, NAP1L3, NDNF, NELL1, OLR1, PCSK6, PDE1A, PDZRN4, PITX1, PLA2G2D, PNMA8A, PPP1R3C, PRKCB, PTN, PTP4A3, RASGRP1, RBP4, RGS1, SCARA3, SCRG1, SDC1, SDS, SEL1L3, SEMA3A, SEMA4D, SERPINA1, SERPINA3, SERPINE1, SFRP1, SGCA, SLAMF1, SLAMF8, SLC2A3, SLC39A8, SLPI, SPOCK1, STAT1, STMN2, SYNE2, TAP1, TCEAL2, TFRC, THBS4, TMEM100, TMOD1, TNFAIP3, TNFRSF11B, TPD52L1, TPSAB1, TREM2, TRHDE, TRIL, UST, WARS1, WIF1, ZIC1
Column: medi-97-e10997-s003.xls-Sheet1-Supplementary_Excel_list_3_DEGs_between_RA_vs_OA_samples
Caption: Supplemental Digital Content

Paper: PMC6392928
